Gene lists read by software from the paper's tables and supplementary files (Rummagene). Names were converted to human gene symbols, whatever the organism studied; row order is not kept.

Genes (6): CDKN1B NFAT5 OGT PIM1 PRKCA SP1
Column: CMJ-131-1333.nxml--Targets
Caption: TargetScans algorithm (http://www. TargetScans.org) to search for the targets of miR-24. As shown in **Table 1**  The potential targets of miR-24OGTNFAT5SP1PIM1PRKCACDKN1B

Paper: PMC5987506
